Paper: PMC6896067
Gene lists read by software from the paper's tables and supplementary files (Rummagene). Names were converted to human gene symbols, whatever the organism studied; row order is not kept.

Column: cancers-11-01634.nxml--DKI_vs_WT
Caption: for the comparison of DKI versus wild type, or DKI versus each single mutant (**Table 1**)  Top 20 differentially expressed genes (upregulated), DKI vs. WT and single mutant cells. Log2FC sorted by p valueCLPTM1LCCT5MRPS30NSUN2LPCAT1BASP1PEAR1BRD9VIMANKHTRIP13IRX4OTULINICE1TARSDNAJC21LMBRD2ZNF622CEP72KCNK6
Genes (20): MCM2, TGFBI, TRIP13, COL4A1, CCT2, UBA2, PHLDA1, FAM110C, LTBP1, LMNB2, ARL4C, DHRS3, TXNRD1, NSUN2, ADAM19, TINAGL1, PROSER2, UHRF1, TFPI2, TCF19

Column: cancers-11-01634.nxml--DKI_vs_PIK3CAH1047R
Genes (20): CSTA, MYBL2, EIF1, DHRS3, TINAGL1, UBA2, GLRX, RPL7, TCF19, MCM2, ADAM19, CCT2, FAM110C, SRP14, TFPI2, LMNB2, TGFBI, RPS7, NSUN2, COL4A1

Column: cancers-11-01634.nxml--DKI_vs_KRASG12V
Genes (20): TARS1, BRD9, PEAR1, DNAJC21, MRPS30, ANKH, CLPTM1L, ICE1, VIM, LPCAT1, NSUN2, LMBRD2, KCNK6, OTULIN, IRX4, CEP72, ZNF622, BASP1, CCT5, TRIP13
